Source: Rummagene, which extracts columns of genes from supplementary tables. Genes are given as human symbols even where the study used another organism, and not in the table's order.

Genes (8): FUT1 BCL11B ALDH1L1 CUX1 SOX9 FABP7 ACSBG1 TLE4
Column: ADVS-9999-e76695-s001.xlsx-F1-Supplementary_Table_S2-F1_Raw_data_and_statistical_analysis_results_for_Figure_1; ADVS-13-e76695-s003.xlsx-F1-Supplementary_Table_S2-F1_Raw_data_and_statistical_analysis_results_for_Figure_1

Paper: PMC13403718
